Source: Rummagene, which extracts columns of genes from supplementary tables. Genes are given as human symbols even where the study used another organism, and not in the table's order.

Genes (641): MMP7, GOLM1, GGTLC1, UNC93A, RAPGEF5, KCNC2, NAV2, LHX2, REM1, LRRC31, PEG10, CCN6, AQP1, HEY1, SCN7A, TMEM45B, TCF7, CCL20, KIF5C, HS3ST2, COL15A1, LRAT, UGT1A6, CHI3L1, CENPU, SLC5A1, OASL, EFNB2, SLC35G1, GGT1, PTGS1, C1QTNF3, KLHL3, CLDN4, GRM8, PLIN1, IGSF23, CYP3A43, MROH2A, PRR15L, IL36R, SCGN, SMIM24, LRP2, LEPR, COX4I2, SSUH2, GRAMD1B, VSTM2L, BDKRB2, TENM3, SPINT1, KIF25, SERTM2, CHRDL2, TAS1R3, EPCIP, NPTX2, TMEM98, ITGB8, KNDC1, BRCA1, TGFB2, SV2B, ADGRG5, CYFIP2, NES, POF1B, RASL11B, SCD5, FGL1, KANK4, PDE6G, FAM3B, CBLN1, SNTG1, DNASE1L3, PLA2G7, CCNP, ASCL1, PCDHAC2, C7, CDH6, IGFBP2, BTNL9, ANKRD55, CYP2C19, GLUL, HSD3B2, CES4A, MB, CRIPTO3, C1orf226, IFIT1, AXIN2, BMAL2, LARGE2, CD1E, GNAO1, NAMPT, PMEPA1, SLPI, RERGL, E2F1, MTFP1, SLCO1B3, PODXL, NFASC, SOX9, ID1, GJA4, FAM9B, CFTR, STAG3, TRIM9, ABTB3, DGKG, CD9, ENHO, DMKN, C12orf75, COL21A1, OMG, SPRY4, TBX2, BMF, TERB2, CAMK1D, TRABD2A, SLC27A3, RENBP, AIF1L, P3H2, PPBP, TFF3, CHRM2, ADAMTS9, SCART1, AKAP19, SELP, MAPK8IP1, SPAG4, RND2, FAM151A, JAG2, CSPG4, HHIP, LAMA4, ENPP5, IL20RA, UGT1A4, ETV4, C11orf97, RHBG, SFRP5, TACSTD2, C14orf180, MECOM, RD3L, OLFML2A, GINS3, MATK, SULT1C4, WNT4, PDGFD, RPP25, POU2AF3, EXPH5, CIDEA, DRD1, EGR2, RAMP3, SIM1, EPHB1, CCDC8, SLC6A19, CLIC6, PGAP4, ATP1A2, SIGLEC9, PTGDR, BEX5, TMEM154, C15orf62, P2RY1, PAQR4, CCN5, GTF2IRD1, ART5, GABRP, TNFRSF12A, LHFPL2, TSPAN13, DPP4, SOX4, PHLDA1, PCDH9, CRYAB, SULF2, FGF2, SYT7, ADAM19, C1QL1, SYTL5, MS4A4A, PCLO, RDH12, CH25H, TNFSF15, CCNO, USH1C, CRYM, CD200R1, NRARP, NOTUM, CCL19, KIF19, LAMA3, MMP2, ILDR1, FBP1, SEMA3G, RANBP17, SCGB3A1, B3GALT5, SSTR1, HEPACAM, CRP, KAZALD1, CLDN2, LGALS4, ELN, SYT10, PLCXD3, EXO1, RAMP1, IHH, RHOBTB1, PELI1, FGF21, PTK7, SPARCL1, FGFR2, PHYHIP, ZC2HC1A, TMEM54, PIEZO2, KCNJ8, BEND3, FAM167B, MCM6, GPNMB, GUCY1A2, TMC4, VLDLR, ASPG, MCM2, ACSS3, STC1, EDNRA, KRTCAP3, CYP1A1, DKK3, APOLD1, SLC34A2, ATP8B3, CLDN10, CFAP65, FNIP2, FAM47E, CPA3, SOBP, PWWP3B, FCGR2B, ACSL6, COXFA4L2, ASPM, UST, EPB41L4A, CIART, CLEC14A, ITGA3, CCL21, SPATA6L, CELF5, NOL4, FADS6, GGTLC2, BPIFB2, SPEF2, DPT, ESRRG, NRG3, PDE7B, LHX6, LEFTY1, LRRC1, DLL4, CPXM2, NR4A1, ESRP1, CCDC196, FKBP1B, ZNF577, ILDR2, FAM107A, SLC16A11, NAV3, PLEKHB1, SLC2A4, SLC17A8, DPF3, CYP7A1, CRIPTO, COL4A4, TSKU, SPP1, FCN2, KIT, ACE2, PPP1R3G, GPR88, NPNT, MYH11, TREM2, SGCE, RGSL1, SLC22A11, CYP26B1, TBX3, DLG3, RASEF, SLC1A7, RHOJ, AIFM3, TGFA, PGM5, SLC6A2, NNMT, KRT7, B3GAT1, ALDH3A1, SACK1F, HAMP, RNF43, TWNK, TESC, TPPP, SDSL, CXCL14, PRSS3, TCF7L1, BICC1, ZDHHC19, CMYA5, POSTN, CEACAM3, PF4V1, PLA2G2A, RAP1GAP, PIK3R5, SEMA3E, HKDC1, SLC5A12, PPP1R1C, SLITRK3, HYDIN, JAG1, MGP, WNT2, ACKR1, ENPP2, EMP1, EPHA3, CYP27C1, L3MBTL3, CD247, RAB42, CLPTM1L, GPM6A, MYOM1, BRCA2, ALKAL1, RSPO3, LRCOL1, FBLN2, CDC45, SLC12A2, ADH7, SOD3, ELOVL7, KLHL13, BEX1, PITPNM3, TMOD1, SULT1C2, SLC37A2, LTK, FLRT2, RELN, BHLHA9, RSPO2, SAA1, HOMER1, CNTNAP2, LAMC3, SLC5A10, CYP2E1, ARHGEF28, CEACAM19, ARHGEF37, APOF, SPATA6, BEX2, CACNA2D3, LUM, SYT12, TLL1, SOSTDC1, HSPA6, CDHR2, ADTRP, CFAP74, OVGP1, LGR5, ARMH4, FRMD7, PLVAP, WFDC2, YPEL1, RASSF6, APCDD1, ZNF257, CD72, DHRS2, CDT1, TMEM125, ZNF462, SYT17, MUC3A, IL15RA, DBH, CCDC148, CHST4, CYP3A4, SOX18, OTOA, GLRB, SORT1, MTHFD2L, ACP5, SLCO2A1, CCRL2, CHRM3, SPHK1, HIGD1B, SLC13A3, CXCL2, PRF1, TNFRSF19, CXCL1, FXYD2, PDGFRA, FBLN1, WNT11, ADGRD1, HPSE, DCDC2, NLRP6, SIGLEC7, ZNF775, FOXS1, RMI2, LAMC2, TTC7B, BST1, LYPD2, MOV10L1, NPW, FOXD2, SACK1G, SYT13, COL5A3, KRT19, TPPP3, RET, TTYH1, PCDH17, SEZ6L2, SLC16A7, ALDH1L1, ADRA2A, CYP1A2, KCNIP2, HUNK, RGCC, PLP1, DHRS9, ALKAL2, C1orf116, INHBB, RASL12, ADAMTS1, BMP6, XPNPEP2, EMCN, VSIG2, GLS2, CHST9, TBX15, TPSAB1, BTBD16, ZC3H12A, FRMD6, SORCS2, KCNJ5, PTP4A3, GATA5, NINJ2, C6orf141, CXCL6, FGFBP2, SLC12A1, TPSD1, SNAP25, FST, CLIC2, PDZK1IP1, PLAC8, BHLHE22, PKHD1, VEPH1, TRNP1, APBA2, FGF23, RTL5, FAM13C, TLX1, SDS, PROM1, CHIC1, CHRNE, CD34, RAB25, UPP2, ADAMTS10, RANBP3L, ADM2, SOWAHD, B3GNT3, FBF1, TRPM8, SLC1A2, CTSW, SH3BP5, ARSF, DSEL, GINS2, OXTR, AMDHD1, CIT, ENPP3, SIGLEC11, L1CAM, EOMES, HMGB3, TFPI2, BBOX1, PLAT, INMT, DPEP2, ZNF804A, ZNRF3, MYRIP, LPAR1, DLK1, GLIS3, EPCAM, SP5, SYT1, NOX1, TRHDE, VTCN1, LRRTM4, ANXA13, ERICH5, HSD17B14, ABHD1, GULP1, IL13RA2, PLCE1, HELLS, TAFA5, GZMH, CCDC38, MFGE8, BMPR1B, FMOD, CYP26A1, NKD1, PLD6, DAPK2, COL12A1, HMCN2, PLAAT2, ACSM1, LDB2, DNAH6, CDH19, BMP5, IL4I1, TPSB2, DOK6, PLPP2, NOTCH3, GLDC, PI16, OAT, GPR160, AFF3, MTMR11, SPINK1, SAA2, RRAGD, BRINP1, GGT6, SGIP1, DIPK2B, BCL6B, SLC43A2, NAGS, CNKSR2, SOX17, KCNJ15, ROPN1B, KLRF1, GPR162, GDPD4, MSX1, MAP1B, HAL
Column: 41467_2018_6611_MOESM2_ESM.xlsx-Tabelle1-Geneid
Caption: Principal component analysis of the **1**  Supplementary Data 1

Genes (654): C11orf97, HSD3B2, OMG, COXFA4L2, ADAMTS1, SOBP, SOWAHD, RD3L, PDGFRA, GGT6, INMT, C6orf141, EPB41L4A, NNMT, GABRP, ROPN1B, PGM5, IL15RA, HHIP, SOD3, BEX1, TPPP3, TESC, SLCO1B3, OTOA, BBOX1, RASL11B, KRTCAP3, RAP1GAP, RELN, CHST4, ENPP5, NINJ2, CCL20, COL21A1, UPP2, SLC2A4, CYP2B6, HSD17B14, MTMR11, PIEZO2, SIGLEC11, KCNIP2, APBA2, HPSE, RND2, SYT17, FCN2, BTNL9, HEY1, TAS1R3, SORT1, ARHGEF37, TMEM98, SYT1, CCL3L1, SLC5A12, CNTNAP2, CXCL2, ZNF775, NAMPT, TPSAB1, TPSD1, PLAAT2, B3GNT3, CFAP65, KRT19, CHRM2, ENPP3, WNT2, SLC16A7, EPHA3, ZNF257, KCNJ5, KCNJ15, PHYHIP, CCNO, TTC7B, REM1, ZC3H12A, CYP1A1, CYP1A2, ANKRD55, CCNP, LUM, RAMP3, DKK3, GJA4, CHIC1, KCNJ8, RHOJ, CFAP74, LHFPL2, PDE7B, LGR5, CYP3A43, RASL10B, ZC2HC1A, SORCS2, RSPO3, SIM1, MECOM, HEPACAM, PTK7, INHBB, SGIP1, CHRNE, PAQR4, IHH, SH3BP5, STC1, APOLD1, VSIG2, BMP5, IL4I1, SLCO2A1, BMPR1B, GLUL, LEFTY1, KLRF1, TGFB2, PLAT, HMGB3, OLFML2A, NPBWR1, FGF23, LTK, LHX2, AXIN2, FXYD2, SPP1, SNAP25, CDHR2, EPCAM, SPINT1, FGL1, TRHDE, EDNRA, EGR2, CYP2E1, PGAP4, CYP2C19, YPEL1, FBLN2, COL4A4, FBF1, FRMD6, SDS, RRAGD, SLC5A10, ALKAL2, LRRC31, CEACAM19, CYP3A4, CMYA5, KNDC1, SCGN, CCDC8, BDKRB2, PLAC8, CLIC2, NOTUM, DBH, KLHL3, VLDLR, CHI3L1, MGP, ILDR2, ARSF, SMIM24, PDZK1IP1, SAA2, SDSL, MAP1B, CLDN4, PPP1R3G, TNFRSF12A, POSTN, ERICH5, GRAMD1B, AMDHD1, ALDH3A1, DHRS9, ADAMTS10, MROH2A, PCDHAC2, GGTLC1, LRP2, AQP1, FAM3B, CRYM, LARGE2, SP5, AFF3, MCM2, SLC6A19, CYP26A1, KIF25, PEG10, OXTR, CCL21, CLIC6, LOC102724197, GPNMB, PDGFD, BICC1, KCNC2, CDC45, FGF2, BHLHE22, ELOVL7, SLC1A2, CDH19, PRSS3, LYPD2, NAGS, AKAP19, STAG3, PODXL, CCL4L2, GLIS3, LAMA4, ELN, MMP7, MYOM1, LAMC2, SLC1A7, TLX1, DSEL, CXCL1, ZNF804A, ATP8B3, SLC12A2, HKDC1, TPSB2, GGT1, COL5A3, HIGD1B, SYT13, IL36R, MUC3A, GTF2IRD1, SLC12A1, TRPM8, GLRB, ACSM1, DPT, SLC13A3, SYT12, MMP2, CYP7A1, CAMK1D, SLC35G1, PDE6G, PCDH9, EMP1, NRG3, CPA3, GOLM1, SOX9, ANXA8, PKHD1, ZDHHC19, PLA2G2A, FAM47E, TACSTD2, C1QL1, MB, GUCY1A2, RASEF, ART5, GPR160, EXPH5, SIGLEC9, CLEC14A, LRCOL1, NPW, SCD5, PTGDR, CRYAB, PLIN1, TLL1, NOTCH3, MAPK8IP1, GNAO1, KIF19, NR4A1, CXCL6, LAMC3, CEACAM3, CHRM3, B3GALT5, SELP, DGKG, AIF1L, GDPD4, BMP6, CD9, KANK4, BRCA2, SPON1, ADTRP, CCL19, ACP5, EFNB2, BPIFB2, ARHGEF28, ALDH1L1, BMF, UNC93A, PPP1R1C, SSUH2, GGTLC2, SPARCL1, GULP1, MYH11, HSPA6, MFGE8, NFASC, BRINP1, TAFA5, LHX6, TBX3, RAMP1, PHLDA1, SULT1C2, FAM167B, TBX15, OASL, JAG1, EXO1, SOSTDC1, SPATA6, IGFBP2, DLK1, DLL4, TRNP1, SAA1, DRD1, CELF5, CIART, VSTM2L, LGALS4, RNF43, TSPAN13, PRR15L, DPF3, RERGL, FGFBP2, FLRT2, CHST9, BEND3, CCDC38, POU2AF3, CRP, ANXA13, IFIT1, FAM13C, PLCE1, SLC5A1, RGSL1, RGCC, ZNF577, SYTL5, ESRP1, SULT1C4, SLC37A2, CENPU, VTCN1, USH1C, C1orf116, CD34, RASSF6, TPPP, SLC34A2, SLITRK3, CLPTM1L, HOMER1, C12orf75, TNFRSF19, ADGRD1, KIT, C1QTNF3, RAPGEF5, DOK6, MYRIP, PWWP3B, ADAM19, FKBP1B, RASL12, PPBP, GINS2, ABTB3, FCGR2B, CIT, CDH6, LRRTM4, HELLS, GPR88, NAV3, SLC22A11, C15orf62, ITGB8, GPM6A, FGFR2, COL12A1, SLC43A2, PI16, PCDH20, RHEX, FST, LRAT, TTYH1, ETV4, RMI2, LPAR1, AIFM3, GATA5, BHLHA9, BEX5, CLDN2, CDT1, ASPG, FOXD2, TRIM9, CCL3, PLPP2, RHBG, SACK1F, RHOBTB1, RENBP, CYP26B1, TGFA, TCF7L1, SEZ6L2, FADS6, PCDH17, TBX2, NKD1, BRCA1, EMCN, EPHB1, TCF7, GRM8, FBLN1, FAM107A, HS3ST2, PLA2G7, GINS3, TNFSF15, SNTG1, ENHO, SOX4, NAV2, OVGP1, TMOD1, CRIPTO, UGT1A6, NPNT, CCL4L1, TMC4, SULF2, CBLN1, SERTM2, ANXA8L1, COX4I2, NOL4, SFRP5, SCGB3A1, ILDR1, EOMES, HUNK, BEX2, L1CAM, GPR162, SIGLEC7, ACKR1, DNASE1L3, MS4A4A, APCDD1, HAL, CPXM2, RTL5, SLC16A11, CD1E, DLG3, DPEP2, PELI1, CYFIP2, RDH12, PLP1, HAMP, ID1, BCL6B, P3H2, CCDC148, SCN7A, BMAL2, LDB2, SLC27A3, KRT7, APOF, CHRDL2, FGF21, VEPH1, BTBD16, SACK1G, SPINK1, JAG2, KAZALD1, PLCXD3, COL15A1, TMEM154, FAM9B, CES4A, ALKAL1, FCGR2C, EPCIP, TERB2, ITGA3, PIK3R5, POF1B, ACSL6, IL20RA, ACSS3, C7, UGT1A4, NLRP6, MOV10L1, DHRS2, ADAMTS9, WFDC2, MTHFD2L, SPAG4, B3GAT1, FMOD, UST, CNKSR2, GZMH, LAMA3, PLVAP, CCN5, IL13RA2, TMEM45B, CACNA2D3, CCDC196, FRMD7, ATP1A2, HYDIN, NOX1, DAPK2, TREM2, SPRY4, FOXS1, CFTR, ZNF462, SEMA3E, DPP4, PITPNM3, PF4V1, CD247, KIF5C, CLDN10, SLC17A8, SPEF2, DIPK2B, MATK, PTGS1, ZNRF3, CYP27C1, PLD6, SLC6A2, E2F1, DMKN, SPHK1, DNAH6, L3MBTL3, RET, ASCL1, RANBP17, SGCE, PMEPA1, P2RY1, ADGRG5, LRRC1, CSPG4, GDF2, PTP4A3, ACE2, PRF1, GLDC, SOX18, SV2B, GLS2, NPTX2, CTSW, RAB42, TMEM125, ESRRG, PCLO, ADRA2A, ASPM, HMCN2, CCN6, IGSF23, FAM151A, ADM2, PROM1, CXCL14, NES, SYT10, SYT7, TSKU, C14orf180, MSX1, MTFP1, WNT4, ARMH4, FNIP2, RANBP3L, C1orf226, RSPO2, ADH7, CH25H, RAB25, RPP25, TFPI2, MCM6, KLHL13, ENPP2, CD200R1, CIDEA, WNT11, CRIPTO3, DCDC2, SPATA6L, CD72, ABHD1, SEMA3G, PLEKHB1, FBP1, OAT, TENM3, TRABD2A, SLPI, LEPR, NRARP, TMEM54, SSTR1, TFF3, BST1, CCRL2, XPNPEP2, SOX17
Column: 41467_2018_6611_MOESM2_ESM.xlsx-Tabelle1-Symbol
Caption: Principal component analysis of the **1**  Supplementary Data 1

Genes (378): CD34, CHRNE, TPRG1, COL4A4, TMEM45B, CYP3A4, CYP2E1, MGP, FST, NAV3, CHRM2, FILIP1, NAMPT, CAV1, IL20RA, B3GAT1, PCLO, AFF3, SELP, ACE2, KRT80, TMEM98, TWNK, SOX4, SLPI, STAG3, SPRY4, ID1, ARRDC4, GGT1, HLA-DQA2, GPM6A, CELF5, CSF3R, TERB2, EPHB1, VEGFB, CXCL6, PLP1, YPEL1, RHBG, RAPGEF5, ASPG, SERTAD1, FBP1, WNT2, AMDHD1, TAFA5, SLC16A11, EGR2, RRAGD, CAMK1D, PWWP3B, ERICH5, LGR5, CXCL14, BTNL9, CYP2A7, TNFRSF19, GGTLC1, ENPP2, SLC34A2, USH1C, CLDN2, APOF, CEACAM19, SEPTIN4, SYTL5, ZNRF3, KRTCAP3, RND2, RELN, GOLM1, LHX6, ELN, STC1, NNMT, B3GNT3, CIDEA, SLC16A7, DHRS2, MMP2, PPP1R1C, BEND3, ADRA2A, ARHGEF28, NOTCH3, GNAO1, FLRT2, DMKN, PPP1R3G, SMIM24, LAMC3, LGALS4, TBX3, SERTM2, MAMDC4, SLC1A7, TBX15, BICC1, NPNT, NKD1, TPSAB1, SYT17, PLEKHB1, VEPH1, IL36R, NES, NAGS, TBX2, RSPO3, HSD17B14, HPSE, EPCAM, CLPTM1L, FAM13C, CHRM3, CD9, C7, EXPH5, MTHFD2L, ZC3H12A, HMGB3, PI16, SLC6A2, C11orf97, POU2AF3, PROM1, NAV2, NPW, OMG, CPA3, TNFRSF12A, CMYA5, SORCS2, B3GALT5, RDH12, GABRP, CXCL1, SAA1, GRIN2B, KANK4, GRIA3, VTCN1, EFNB2, PMEPA1, PLIN1, SMG1, BEX5, MMP7, CERS6, COX4I2, CYB5R2, CDH6, ZNF257, SSTR1, PTGIS, NPTX2, ABLIM3, SYT7, OAT, C1orf116, CDHR2, JAG1, FGF21, TPSB2, SACK1G, BBOX1, WFDC2, P3H2, ITGA3, KLHL3, SEZ6L2, TRPM8, LRRC1, KRT19, FNIP2, NOTUM, S100A14, ABTB3, PYROXD2, TCF7, CHRDL2, GALNT18, BST1, ALDH3A1, SGCE, LAMA4, L3MBTL3, ANXA13, MERTK, UPP2, HAMP, RAMP1, COL5A3, SLC5A9, DBH, PLCXD3, KRT7, TACSTD2, SPINT1, RIC8B, PRSS23, IGSF23, GZMH, RNF43, GRM8, PRSS3, ABHD1, RAB25, RET, CTSW, CHST9, FABP4, SDS, GPM6B, GSN, LARGE2, SLC5A12, CNTNAP2, FAM9B, MECOM, LEPR, SULF2, GLS2, SPATA6L, SOX9, NYNRIN, SLC13A3, VSIG2, PCDH9, SLCO2A1, LRCOL1, RGCC, CYP26A1, TENM3, ENHO, EFHD1, BMAL2, LRAT, SDSL, LHX2, CBLN1, CHIC1, HYDIN, NINJ2, SLITRK3, KNDC1, AXIN2, SNAP25, ART5, ESRP1, EMCN, UNC93A, HHIP, AIF1L, LRP2, RHOBTB1, SLC35G1, IDO2, CHI3L1, DSEL, GTF2IRD1, DLL4, CYP1A1, CCL21, FCGR2B, CDKN1A, CRIPTO3, SCN7A, UROC1, PHLDA1, ADGRA3, TMEM154, OXER1, GPNMB, SGIP1, ADH7, BTBD16, SLC12A1, TESC, NOL4, SLC1A2, LYPD2, HAL, GGTLC2, GLRB, SAMD5, DNAH6, BPIFB2, FKBP1B, SYT1, TMEM54, SOX18, CRIPTO, EPDR1, IGFBP2, CCL19, TMCC1, CIT, C6orf141, RAMP3, PLVAP, CDK6, PF4V1, GPR88, OLFML2A, APCDD1, PODXL, BRCA1, DIPK2B, AQP1, DCDC2, TGFA, FXYD2, WNT11, CLDN4, PLPP2, SP5, BHLHE22, INHBB, KCNK5, HIGD1B, SSUH2, SLC5A1, TMEM125, MYRIP, UCP2, CYP2C19, CCDC196, ACP5, SOX6, PGAP4, PLAC8, FGF2, SPARCL1, PITPNM3, PPBP, ACSS3, SYT12, HOMER1, ALKAL1, SLC27A3, CLEC14A, SYT13, CYFIP2, EPCIP, DPP4, PRF1, GLUL, SOD3, CHST4, DTX1, SAA2, GLDC, SFRP5, CFAP74, CYP1A2, ANKRD55, RANBP3L, ADAMTS1, TSPAN5, CRP, CFTR, CLDN10, ACMSD, ARSF, SEPTIN6, RASEF, PLA2G2A, COL15A1, ARMH4, ALDOB, SOBP, SLCO1B3, GJA4, SACK1F, DEFB1
Column: 41467_2018_6611_MOESM4_ESM.xlsx-Tabelle1-Geneid
Caption: 2.0 × 10−4; PC2: r = 0.86, p < 2.2 × 10−16, Supplementary Figure **3**  Supplementary Data 3

Genes (382): SYTL5, SOX4, RRAGD, GRIN2B, UPP2, APOF, BMAL2, CHIC1, SLC27A3, CEACAM19, SLC5A12, LAMA4, OAT, PTGIS, TMEM154, SGIP1, SLPI, CYP1A2, DPP4, FGF21, DNAH6, CFTR, NES, SERTM2, SDS, RAMP3, SMG1, SAA2, ARRDC4, FBP1, PMEPA1, BICC1, KRTCAP3, AXIN2, ENHO, WNT2, DLL4, SLC1A7, TSPAN5, CRIPTO, DEFB1, CYP2E1, VEGFB, IL20RA, EGR2, CLDN4, GLDC, SELP, INHBB, P3H2, ADGRA3, SLC35G1, SLC5A9, LAMC3, KRT80, S100A14, RSPO3, GOLM1, B3GAT1, ABLIM3, CHRM3, SLC5A1, ANXA8, EMCN, RHEX, COL15A1, PGAP4, PLEKHB1, AIF1L, GLRB, CCL21, SNAP25, CYP2C19, CNTNAP2, MGP, RAB25, IL36R, FAM9B, CYP1A1, MYRIP, CLDN2, FXYD2, EFNB2, KRT19, HYDIN, FAM13C, TMEM125, UROC1, TRPM8, LRAT, PF4V1, BHLHE22, CLEC14A, SP5, CCL4L1, SYT12, CYP2A7, PCLO, MECOM, PLPP2, SACK1F, ID1, LGALS4, GPR88, NYNRIN, AMDHD1, NKD1, PLIN1, TACSTD2, CRIPTO3, NOL4, TMEM45B, TERB2, DIPK2B, ZC3H12A, YPEL1, WNT11, SGCE, FKBP1B, ARHGEF28, ZNF257, TNFRSF19, L3MBTL3, LRRC1, FST, KRT7, NNMT, ANXA13, PPP1R1C, FILIP1, MAMDC4, ADH7, OXER1, BTBD16, RIC8B, GPNMB, EFHD1, STC1, CHST4, CELF5, CXCL14, LYPD2, LEPR, GJA4, KANK4, GZMH, SLC1A2, LHX6, HAL, PROM1, MMP2, SYT7, LRCOL1, GPM6B, NOTCH3, SLC16A11, SYT17, CERS6, BST1, CCDC196, LRP2, SAMD5, FCGR2B, BPIFB2, RAMP1, PLVAP, WFDC2, KCNK5, SOX9, SFRP5, BTNL9, CTSW, FGF2, GPM6A, CIDEA, GALNT18, MMP7, B3GNT3, ACP5, LHX2, SULF2, GGT1, RHOBTB1, ERICH5, TESC, UNC93A, SEZ6L2, AQP1, SOX18, CDH6, RASL10B, FNIP2, ALDH3A1, COL5A3, COL4A4, TPRG1, SLC12A1, UCP2, HMGB3, CBLN1, SAA1, CYP2B6, HAMP, SERTAD1, DHRS2, NPW, SLC34A2, GLS2, CDK6, STAG3, SDSL, C6orf141, PLP1, SOX6, CHRNE, VEPH1, TAFA5, PPBP, B3GALT5, IGFBP2, ARMH4, TCF7, TBX15, DSEL, SLITRK3, ENPP2, NAV2, PODXL, PLA2G2A, CAMK1D, CRP, ANKRD55, OMG, CIT, ALDOB, HSD17B14, RDH12, CSF3R, SMIM24, ANXA8L1, CLDN10, TBX2, PRSS3, TPSAB1, ESRP1, TMEM54, PHLDA1, PYROXD2, PRSS23, SOBP, OLFML2A, SLC6A2, CFAP74, NINJ2, EXPH5, POU2AF3, DBH, SSUH2, CPA3, CHI3L1, CD9, CYP3A4, RHBG, RELN, SPARCL1, SLC13A3, EPCIP, PWWP3B, SACK1G, GGTLC2, CXCL6, SPRY4, CD34, AFF3, APCDD1, SLCO2A1, GTF2IRD1, CYP26A1, C11orf97, RAPGEF5, ABHD1, GLUL, ARSF, ACMSD, BBOX1, PLAC8, TENM3, ZNRF3, RNF43, RGCC, JAG1, PLCXD3, DCDC2, CAV1, HPSE, BEND3, SLCO1B3, ACE2, PI16, CYFIP2, FLRT2, ALKAL1, TMCC1, NPTX2, SCN7A, KNDC1, HHIP, GDF2, HLA-DQA2, LARGE2, ADRA2A, VSIG2, CXCL1, DTX1, ELN, NPNT, TGFA, HIGD1B, TPSB2, CHST9, NAV3, C7, KLHL3, CCL19, SOD3, SLC16A7, SPINT1, EPCAM, SPATA6L, COX4I2, EPDR1, USH1C, ITGA3, RET, MERTK, MTHFD2L, CDHR2, GNAO1, ART5, NAGS, RANBP3L, PRF1, GSN, CHRDL2, BRCA1, VTCN1, ACSS3, BEX5, PPP1R3G, TNFRSF12A, PITPNM3, NOTUM, CYB5R2, CMYA5, IDO2, GRIA3, SORCS2, LGR5, CLPTM1L, ASPG, GABRP, DMKN, ABTB3, CDKN1A, TMEM98, C1orf116, ADAMTS1, EPHB1, TBX3, NAMPT, SYT13, IGSF23, SYT1, RASEF, SSTR1, PCDH9, GRM8, GGTLC1, RND2, CHRM2, HOMER1, FABP4
Column: 41467_2018_6611_MOESM4_ESM.xlsx-Tabelle1-Symbol
Caption: 2.0 × 10−4; PC2: r = 0.86, p < 2.2 × 10−16, Supplementary Figure **3**  Supplementary Data 3

Genes (110): CYP7A1, SLC34A2, UPP2, HMCN2, LGR5, RENBP, MFGE8, SORT1, ACSM1, FBP1, ACSS3, CYP1A2, GLS2, ILDR2, COL12A1, PLA2G7, SPP1, TGFA, TFF3, RELN, PLEKHB1, NAGS, CLDN2, APOF, RASL11B, HAL, TNFRSF12A, TAFA5, BRCA1, PLVAP, CYP2E1, SLPI, TMC4, TNFRSF19, NAV2, SOX9, CDHR2, IGFBP2, TMEM98, SYT1, SLC1A2, WFDC2, SLCO2A1, IL15RA, CAMK1D, EXPH5, ASPG, RAMP1, OAT, B3GNT3, SLC43A2, SH3BP5, CHRDL2, GOLM1, RET, OASL, GTF2IRD1, AQP1, KAZALD1, GPR160, PPP1R3G, PLCE1, CHIC1, MTHFD2L, OVGP1, AMDHD1, FST, L1CAM, CYP26B1, NNMT, SDS, CRP, SLC13A3, GLDC, MTFP1, RNF43, TSKU, ENPP3, PTP4A3, EXO1, NOTUM, DLL4, NKD1, MCM2, FRMD7, LEPR, CLPTM1L, FGL1, CYP1A1, TSPAN13, LAMC3, ALDH1L1, SDSL, SLC16A11, RHOBTB1, AIFM3, GLUL, ID1, AXIN2, FBF1, FAM107A, HEY1, SP5, C14orf180, PHYHIP, TBX3, TCF7L1, FGFR2, ACP5, ZNRF3
Column: 41467_2018_6611_MOESM5_ESM.xlsx-Tabelle1-Symbol_human
Caption: of the mouse for a comparison to our human pericentral data, the mouse zones **4**  Supplementary Data 4

Genes (58): CEBPD, TF, TBP, ELF1, EZH2, SP2, NR2C2, USF1, MAFK, ZBTB33, SMC3, MAZ, CTCF, GABPA, CHD2, HNF4A, REST, JUND, EP300, MYC, CEBPB, PPARGC1A, RCOR1, JUN, TEAD4, TCF12, FOSL2, TCF7L2, MAFF, BRCA1, MYBL2, ARID3A, HSF1, ZNF274, TAF1, BHLHE40, ATF3, MAX, HNF4G, FOXA2, NFIC, RXRA, ZBTB7A, YY1, SRF, HDAC2, FOXA1, MXI1, SREBF1, MBD4, SP1, ESRRA, IRF3, RAD21, POLR2A, RFX5, NRF1, USF2
Column: 41467_2018_6611_MOESM9_ESM.xlsx-Tabelle1-Unnamed_0
Caption: × 10−4, filtering is described in Methods and TF’s are listed in Supplementary Data **7**  Supplementary Data 7

Genes (57): RAD21, CHD2, EP300, ARID3A, TCF12, USF1, PPARGC1A, NRF1, HNF4A, MAFF, MAZ, ZBTB7A, NFIC, JUN, MAX, BHLHE40, ZBTB33, GABPA, CEBPD, RXRA, ESRRA, HNF4G, HSF1, MYC, MBD4, TBP, EZH2, JUND, REST, SMC3, TCF7L2, HDAC2, BRCA1, MXI1, ELF1, SRF, SP2, FOSL2, TAF1, CTCF, FOXA2, POLR2A, ATF3, IRF3, CEBPB, MYBL2, NR2C2, MAFK, SP1, RCOR1, RFX5, TEAD4, ZNF274, SREBF1, USF2, YY1, FOXA1
Column: 41467_2018_6611_MOESM10_ESM.xlsx-Tabelle1-TF
Caption: their mapped binding sites in the CV or PV zone (Fig. 3a, p < 2.**8**)  Supplementary Data 8

Genes (309): RAB25, PLIN1, CIDEA, EXPH5, LHX6, EPCAM, AFF3, TPPP, HUNK, ARHGEF28, KLHL3, CHRNE, SLC5A12, SLC22A11, CCDC8, SYT7, DKK3, DRD1, TMEM98, LAMC3, CYP2E1, OASL, PGAP4, NRG3, RASL12, RANBP17, UPP2, GLDC, CLPTM1L, GOLM1, EPHB1, CD247, CELF5, BRINP1, SLC6A19, PIK3R5, C1QL1, GPR88, NKD1, LAMA3, RAP1GAP, RSPO3, NR4A1, FXYD2, EFNB2, MSX1, HMCN2, CDT1, KIF5C, SLC12A1, CYP7A1, GLS2, CYP2C19, MMP2, FLRT2, POU2AF3, SPINK1, HSD17B14, SLC43A2, FADS6, CYP1A2, CES4A, SLCO1B3, CHRDL2, ELN, CACNA2D3, GRAMD1B, FBP1, SPINT1, FGFR2, LARGE2, FOXS1, TENM3, PMEPA1, HKDC1, KCNJ5, NOTUM, LRRC1, SPRY4, NOTCH3, PODXL, TRHDE, ZNRF3, ZC3H12A, CDH6, GPR162, MYRIP, TMEM154, DPP4, FCN2, ACSL6, MOV10L1, DAPK2, TNFRSF19, TESC, TBX15, KIF19, CLDN4, MS4A4A, NINJ2, BRCA1, TRPM8, TAS1R3, CNTNAP2, SOBP, SYT17, ITGA3, FOXD2, SH3BP5, APBA2, GLIS3, OAT, ZNF775, LHX2, PLCE1, STAG3, ENPP2, CENPU, DGKG, C14orf180, MECOM, ZNF462, LAMC2, PIEZO2, B3GAT1, FNIP2, RAPGEF5, ADM2, FBLN1, SLC5A10, DBH, KIF25, SPHK1, ZDHHC19, BCL6B, VSIG2, AMDHD1, RET, DNASE1L3, SLC16A7, YPEL1, GLRB, VTCN1, CCNP, CLDN10, RAB42, PTP4A3, GULP1, PTK7, ERICH5, ITGB8, TCF7, GTF2IRD1, PHYHIP, FBLN2, DPF3, SIGLEC7, RASEF, SACK1G, GLUL, COL5A3, TBX2, RMI2, KANK4, PDE7B, APCDD1, INMT, HYDIN, CYFIP2, IL4I1, ADAMTS10, SDS, CD34, SLC13A3, KCNIP2, CCL19, SP5, INHBB, IL15RA, MYOM1, VLDLR, KNDC1, PITPNM3, SLC6A2, ILDR2, CAMK1D, FST, CDHR2, PLD6, TBX3, TACSTD2, SNTG1, DHRS2, SLC17A8, SACK1F, BICC1, CCL21, RHOBTB1, CHRM3, RANBP3L, GNAO1, RAMP1, WNT11, CSPG4, NES, ALDH3A1, PCDH9, FGF21, SSTR1, CYP1A1, VSTM2L, SYT12, ADAMTS9, IGSF23, TMOD1, LRCOL1, NFASC, TNFSF15, LAMA4, BST1, FAM107A, SORCS2, CCN5, SOX9, TRIM9, USH1C, SPEF2, SLC16A11, HEPACAM, AXIN2, C15orf62, GRM8, IHH, SLC1A7, PKHD1, FGL1, ESRP1, TCF7L1, SEMA3G, ARMH4, EMP1, CD9, ALDH1L1, KRTCAP3, GGT6, MB, BTBD16, CEACAM3, SCART1, C1orf116, ADGRD1, SCN7A, SSUH2, ALKAL2, TGFB2, BPIFB2, CPXM2, LDB2, PPP1R1C, AKAP19, NAV2, AQP1, ABHD1, LRRTM4, SLC34A2, CCN6, GATA5, LRP2, TLL1, E2F1, CLIC6, HAMP, UNC93A, ARHGEF37, LEPR, JAG1, RHBG, ACP5, RHOJ, DLK1, TSPAN13, PGM5, SLC35G1, SULF2, CYP26B1, ESRRG, NAGS, GJA4, ABTB3, TAFA5, ASPG, BMF, LGR5, MROH2A, ANKRD55, TSKU, CFAP74, MAPK8IP1, WNT4, DLL4, SIM1, SLC1A2, TTC7B, ID1, SLC2A4, COL12A1, MUC3A, HAL, TMC4
Column: 41467_2018_6611_MOESM8_ESM.xlsx-Suppl_Table_06_V2_epigenetic_dr-Geneid
Caption: with multiple DMRs. DMRs associated to differentially expressed transcripts were predominantly located in introns (4**6**)  Supplementary Data 6

Genes (312): MAPK8IP1, LHX2, APBA2, PIEZO2, DLL4, DPP4, PODXL, GLUL, CDT1, COL12A1, CYP7A1, TAFA5, ASPG, BTBD16, SORCS2, EFNB2, GULP1, RHOBTB1, MUC3A, LAMA4, BCL6B, GJA4, FADS6, ADAMTS9, IGSF23, PGAP4, C15orf62, EMP1, SPON1, SLC17A8, SYT7, ITGA3, GLRB, KCNIP2, RASEF, SLC1A7, TBX2, LRCOL1, C1orf116, LAMA3, TRPM8, PTK7, FOXD2, NAV2, LRRC1, ACSL6, DLK1, CSPG4, IHH, KIF19, RASL12, PPP1R1C, SLC2A4, KIF5C, DGKG, PCDH9, SCN7A, SEMA3G, TCF7, FBLN2, ANKRD55, SLC35G1, PLIN1, TESC, SLC16A7, KRTCAP3, ARMH4, CELF5, CENPU, BMF, NOTUM, SP5, RHOJ, MSX1, CEACAM3, ZNF462, GNAO1, LRP2, CD247, TSPAN13, ZNF775, SPINK1, MROH2A, FCN2, TMOD1, RAPGEF5, RAP1GAP, EPHB1, IL4I1, LHX6, NKD1, TMEM98, GPR162, KCNJ5, SYT12, CDH6, SNTG1, LAMC2, AFF3, SH3BP5, SACK1F, HKDC1, HAMP, CD34, TCF7L1, SSUH2, CYP2C19, CYP1A2, CLDN10, YPEL1, C1QL1, SLC13A3, PMEPA1, GPR88, ESRRG, CPXM2, SLC5A10, FGFR2, FGF21, SPHK1, NOTCH3, GLIS3, FBLN1, IL15RA, ZDHHC19, FOXS1, CCN6, CLDN4, INHBB, FAM107A, TMEM154, SLC43A2, SLC34A2, FLRT2, SLC6A2, PKHD1, SIM1, ERICH5, B3GAT1, TACSTD2, APCDD1, ACP5, BPIFB2, ZNRF3, MECOM, SLC5A12, WNT4, BRINP1, OASL, ELN, ALKAL2, TRIM9, NINJ2, BICC1, GOLM1, NRG3, RMI2, HEPACAM, RHBG, KLHL3, MYOM1, WNT11, BRCA1, LDB2, SLC6A19, CCN5, RET, CLPTM1L, ALDH3A1, TBX15, INMT, CAMK1D, CCNP, RASL10B, ADM2, CHRDL2, ABTB3, DKK3, ADGRD1, TTC7B, CDHR2, NR4A1, CLIC6, CYP2E1, TNFRSF19, ESRP1, LEPR, PITPNM3, UPP2, MB, AQP1, GRAMD1B, SPINT1, KIF25, SYT17, CIDEA, HAL, VLDLR, DPF3, PGM5, HUNK, UNC93A, CHRM3, FST, CES4A, TSKU, SIGLEC7, DNASE1L3, LRRTM4, JAG1, CCL21, SOBP, SULF2, MMP2, ID1, SLC22A11, PDE7B, USH1C, ABHD1, RAMP1, SDS, SPRY4, ADAMTS10, CYP26B1, ENPP2, TPPP, TGFB2, PLCE1, GLS2, ARHGEF37, FXYD2, ILDR2, TNFSF15, CHRNE, VSIG2, ARHGEF28, BST1, NPBWR1, AXIN2, RAB25, TMC4, CCL19, CACNA2D3, SLCO1B3, CYP1A1, HSD17B14, PIK3R5, PHYHIP, TAS1R3, SLC16A11, RHEX, EXPH5, LAMC3, GGT6, DHRS2, CCDC8, TLL1, ITGB8, LGR5, FGL1, SLC1A2, MS4A4A, TBX3, CYFIP2, HMCN2, HYDIN, C14orf180, SACK1G, NAGS, CFAP74, FBP1, SLC12A1, RANBP17, KNDC1, EPCAM, PLD6, RSPO3, DRD1, VSTM2L, SPEF2, PTP4A3, NFASC, SSTR1, POU2AF3, STAG3, CD9, LARGE2, RAB42, OAT, KANK4, TRHDE, GTF2IRD1, GLDC, MYRIP, COL5A3, MOV10L1, ALDH1L1, TENM3, FNIP2, VTCN1, SOX9, DAPK2, ZC3H12A, RANBP3L, GATA5, E2F1, DBH, AMDHD1, GRM8, NES, AKAP19, CNTNAP2
Column: 41467_2018_6611_MOESM8_ESM.xlsx-Suppl_Table_06_V2_epigenetic_dr-Symbol
Caption: with multiple DMRs. DMRs associated to differentially expressed transcripts were predominantly located in introns (4**6**)  Supplementary Data 6

Genes (350): TBX15, NMT2, PPP1R15A, ZEB2, GPAT3, PLAT, MROH2A, ALDH1A2, HLA-DQB2, PLA1A, KCNN2, RGS2, FAT1, SIGLEC14, MT1H, DHCR24, LYRM1, MYO16, IDO2, SLC25A20, IP6K3, WASF3, CD5L, HLA-G, LRG1, AKR7L, DMTN, AMPH, ADH1C, C1QB, TCP10L, CSTA, SNAI2, IGFBP2, NID1, MYH9, RASSF6, VCAM1, SNX10, FBXO17, NYNRIN, SLC25A5, CSTB, HBG1, WNT2, SEPTIN4, MAT1A, UGT2B11, CYP26A1, CYSTM1, PPP1R3B, MEP1B, HABP2, CXCL8, CP, NAAA, ACADSB, GSTA2, DEPP1, MT2A, SUMO4, B4GAT1, LECT2, VWA5A, ETHE1, PER3, HINT3, ITGB6, SERPINA6, FAM131C, ABHD1, ENPP2, LYNX1, GGT1, MSRA, LPA, ADGRA3, RFTN1, ALDOB, ID1, ITIH3, GSTT2B, KCNMA1, CYP1A1, SLC23A2, CMKLR1, HLA-A, DNMT3L, PRAMEF33, TUBB2B, HERC5, CLTRN, MET, SLC40A1, CACNA1H, NIT2, GGTLC1, CLU, GPX4, AFMID, MT1G, C1QA, FHL1, DSP, CCDC167, ACSL4, DHRS2, SKAP1, MPP1, COL4A2, AKR7A3, LDHA, S100A13, USF2, MT1M, SAT2, SLC29A4, FGFR1, LGI1, TMEM263, NDUFV3, SRA1, MAMDC4, AFP, NRTN, AGT, ALPL, AGMAT, GASK1A, TMEM198, CXCL10, PRAMEF10, XYLT2, DECR1, SLC19A3, LYZ, ASB9, CD151, SAA1, HSPA6, ACSL5, SACK1F, GDA, RTP3, MKKS, DOP1B, SULF2, C9, SEC11C, TSPAN3, PRKCE, DNAJC16, COBL, C4B, SPP2, LPIN1, SMCO4, CYP7A1, YWHAG, TMPRSS2, DACT2, ACOT1, GREB1, C4orf33, FGL1, CNDP1, BMP10, EPHA2, IFIT2, SMC2, ABTB3, RAD54L2, PLIN1, TSPAN8, ECE1, GNMT, EIF5AL1, BBOX1, DEPTOR, SLCO4A1, SUSD3, TSPAN6, PEPD, MT1F, HLA-B, TREH, COX4I2, HAMP, DUSP6, TMED6, ARHGAP10, CD276, TMEM154, RCL1, ITIH1, GNB4, GADD45A, TUBB2A, CHID1, DDTL, VKORC1, SLC3A1, SDC4, CYP1A2, CRELD2, NDUFAF8, IL20RB, FBP1, SHH, ADAP2, DTX1, CLDN14, EFHD1, AXL, FGA, PCDH9, FUCA1, LDLRAD4, CYB5R2, LEAP2, PAG1, NAT8, NQO2, SLC11A2, TIMP3, PC, CDHR2, FETUB, C4A, KIAA2012, CA5A, NMRK1, CBS, ARF4, ANGPTL8, LBP, SIGIRR, AMN, UQCRQ, BDH1, ERGIC1, TNFRSF12A, CAV2, PLIN2, HS6ST1, DNAJC12, CPT1A, RGSL1, ATF5, DNAJC22, PLEKHA4, MT1HL1, HSD17B2, SCUBE1, DEFB1, NHERF2, NEU1, ALG11, ZBTB4, ADSS1, SNORC, SHMT1, HLA-DQA2, ZBTB16, FZD5, RGS1, RANBP3L, LRRC75B, CHEK2, ACTG1, STRIT1, TRIM47, ARHGEF35, LIPC, FBXO7, SKIL, SHBG, GRIA3, P4HA1, UGDH, TFRC, PTPRU, NME1, FGF14, BCL2L11, GPLD1, SULT1A1, DIRAS2, SDS, GAS6, TFF3, PHF23, TRIP6, C1QC, C1R, SLC6A12, GATA2, EFCAB11, ZFPM2, GALT, ACSM5, CRP, EFHD2, AKR1C2, CXXC5, IGFBP1, TMEM82, LGSN, ASPG, GADD45G, TENM2, MTLN, WNT11, SYT7, TMEM45A, ADCY1, SERPINE1, GATA4, PID1, DCTN1, PLEK2, ELOC, NCOR1, SAA2, ERAP2, XKR9, PZP, INHBE, ZNF652, INSIG2, GBP3, HEPHL1, CD82, SPTLC3, PSPH, ADAM12, ENO3, SLITRK3, NFATC3, TSPYL1, ENHO, SIPA1L2, ANGPTL1, GSTT2, TP53I3, HCN3, PLAAT2, LITAF, PTS, ACE2
Column: 41467_2018_6611_MOESM3_ESM.xlsx-Tabelle1-Geneid
Caption: the 1000 most variable transcripts (Fig. 1b) revealed highly significant correlations of PC1 and PC**2**  Supplementary Data 2

Genes (346): IL20RB, SDS, RFTN1, PLIN1, DHRS2, LDLRAD4, NIT2, SHH, BDH1, MYH9, NEU1, TMEM198, SLC25A5, SHBG, NMT2, ENPP2, SULT1A1, UQCRQ, TMPRSS2, GPX4, COBL, TIMP3, TFF3, SIGIRR, PRKCE, TMEM263, ABHD1, LYNX1, DDTL, CNDP1, LRRC75B, TCP10L, FGFR1, INSIG2, IGFBP1, GSTT2B, ADAP2, NAAA, RCL1, MKKS, CRELD2, LIPC, ACE2, GDA, CDHR2, DSP, DNMT3L, PPP1R15A, ARHGAP10, SCUBE1, SRA1, HAMP, TENM2, NRTN, LITAF, HLA-DQA2, RASSF6, DNAJC12, INHBE, TUBB2B, NDUFV3, SULF2, ZBTB16, UGDH, C1R, WNT2, ACSM5, SIGLEC14, TMEM82, KCNMA1, XYLT2, XKR9, ANGPTL8, HINT3, GADD45A, HSPA6, PTS, ELOC, TSPAN8, VCAM1, PHF23, IFIT2, BBOX1, SDC4, RGSL1, COL4A2, MET, RGS2, NDUFAF8, C1QC, EIF5AL1, HFE, EFHD2, CLTRN, CYP26A1, SLC6A12, TBX15, DECR1, GGT1, CRP, AXL, EFCAB11, MT1M, MT1H, TSPAN3, ALDH1A2, ADCY1, ANGPTL1, CYP1A1, USF2, CAV2, MAT1A, CMKLR1, ZEB2, SLC11A2, PID1, SKIL, FBXO17, LPA, NYNRIN, ACSL5, CD5L, FAT1, PLAT, CACNA1H, ALG11, SERPINE1, SUMO4, HABP2, WNT11, LECT2, HCN3, SAT2, CHID1, GPLD1, ALPL, PLEKHA4, C4B, SMC2, C1QB, S100A13, TMEM45A, DUSP6, LGSN, MEP1B, CA5A, SMCO4, WASF3, CXXC5, AKR1C2, LBP, SNX10, ADGRA3, C1QA, ERAP2, CBS, SAA2, DMTN, ATF5, SERPINA6, GGTLC1, PLA1A, NCOR1, GALT, DEFB1, SEC11C, LPIN1, IGFBP2, MAMDC4, SLC25A20, CD276, GATA4, PLAAT2, PRAMEF10, VKORC1, ARF4, ALDOB, SPP2, HERC5, C4A, MT1HL1, DEPTOR, MT1G, SLC23A2, IDO2, CPT1A, CD82, GATA2, MTLN, ARHGEF35, FBXO7, TREH, TSPYL1, SNORC, NHERF2, AFMID, TMEM154, GRIA3, BCL2L11, CLDN14, LGI1, SLC40A1, AKR7A3, EFHD1, TP53I3, SLC3A1, IP6K3, HLA-DQB2, FAM131C, TRIM47, KCNN2, MPP1, AGMAT, DCTN1, MYO16, CYP1A2, RAD54L2, CXCL8, DACT2, SLC29A4, CD151, AMN, GREB1, SAA1, CYB5R2, ADAM12, DEPP1, HSD17B2, ADH1C, MROH2A, TRIP6, CLU, FBP1, SNAI2, PLEK2, DIRAS2, HLA-A, FGA, UGT2B11, DNAJC16, RTP3, RANBP3L, FUCA1, SLC19A3, DOP1B, CHEK2, PEPD, NME1, YWHAG, CYP7A1, FGF14, LEAP2, ASPG, GNB4, ID1, LRG1, FZD5, MT2A, FETUB, PZP, HEPHL1, PPP1R3B, CSTB, SPTLC3, ZBTB4, SYT7, ABTB3, ECE1, TNFRSF12A, AKR7L, HLA-B, HS6ST1, AGT, GSTT2, LDHA, ZNF652, SIPA1L2, ITIH3, CXCL10, TFRC, AMPH, PC, SRD5A2, CSTA, FGL1, PAG1, AFP, RGS1, DNAJC22, LYRM1, SLITRK3, EPHA2, MSRA, VWA5A, GBP3, DTX1, ETHE1, ASB9, ENO3, SUSD3, PTPRU, ADSS1, HBG1, SLCO4A1, ACTG1, FHL1, CYSTM1, GADD45G, PCDH9, PER3, PLIN2, NID1, ENHO, GAS6, COX4I2, ACOT1, SHMT1, GASK1A, MT1F, CP, TSPAN6, NQO2, TUBB2A, LYZ, DHCR24, NMRK1, C4orf33, NFATC3, GSTA2, NAT8, CCDC167, ACSL4, SACK1F, BMP10, ZFPM2, ITGB6, HLA-G, C9, GNMT, ITIH1, P4HA1, ACADSB, PSPH, TMED6, SKAP1, ERGIC1
Column: 41467_2018_6611_MOESM3_ESM.xlsx-Tabelle1-Symbol
Caption: the 1000 most variable transcripts (Fig. 1b) revealed highly significant correlations of PC1 and PC**2**  Supplementary Data 2

Paper: PMC6175862
